Paper: PMC11980859
Gene lists read by software from the paper's tables and supplementary files (Rummagene). Names were converted to human gene symbols, whatever the organism studied; row order is not kept.

Column: sciadv.adq2519_sm.pdf-4-Gene_Name
Genes (63): ABCC4 AKAP11 ATF3 B3GNT5 BCAM BMP7 BRWD1 CCDC59 CDCA7L CILK1 CRIP2 CSTB CTSB DDX41 DLG3 DPH6 DTX3 DUSP1 EN1 FADS3 FOXJ2 GASK1B H1-2 HMGA1 HMGA2 IQSEC1 JRK KCNC4 KLF6 LURAP1L LZTS1 MYL5 MYL9 OSCP1 OSMR PCDH1 PDGFRL PELI1 PELO PFKFB4 PHLDA1 PLOD2 PLPP4 POP1 RBM43 RNFT1 SFRP1 SH3TC1 SLC6A15 SMPDL3A SPIN4 SPOCD1 STOX1 TAF4B TBL1X TMOD2 TTC28 UBR3 ZBTB43 ZNF33B ZNF397 ZNF419 ZNF689

Column: sciadv.adq2519_sm.pdf-5-Gene_of_Interest
Genes (8): ATF3 CRIP2 DTX3 GAPDH HMGA1 HMGA2 PELI1 SNCA
